Source: Rummagene, which extracts columns of genes from supplementary tables. Genes are given as human symbols even where the study used another organism, and not in the table's order.

Genes (2350): AACS, AAK1, AAMP, AARS1, AARSD1, AATF, ABCA1, ABCC1, ABCC4, ABCC5, ABCE1, ABCF2, ABCF3, ABHD12B, ABHD6, ABL1, ABLIM2, ABRA, ACAD9, ACAP3, ACBD7, ACER3, ACKR4, ACLY, ACOD1, ACOT11, ACOT13, ACOT8, ACOT9, ACOX1, ACP1, ACSBG2, ACSF2, ACSL3, ACSL4, ACSS1, ACSS2, ACTB, ACTG2, ACTN4, ACTR1A, ACTR8, ACVRL1, ADAM12, ADAMTS1, ADAMTS14, ADAMTS3, ADAMTSL3, ADARB1, ADD1, ADD3, ADI1, ADIPOR2, ADK, ADM, ADORA2B, ADPRS, ADSL, ADSS1, AFAP1, AGFG1, AGO1, AGPAT3, AGPS, AHCTF1, AHI1, AHRR, AIFM1, AIG1, AIMP1, AIMP2, AK1, AK2, AK4, AK6, AKAP1, AKAP19, AKR1B1, ALDH1A2, ALDH1L2, ALDH5A1, ALG12, ALKBH1, ALOX5, ALS2, ALYREF, AMOT, AMPD1, ANAPC13, ANAPC5, ANAPC7, ANGEL2, ANGPTL1, ANGPTL2, ANKMY2, ANKRA2, ANKRD13B, ANKRD13C, ANKRD2, ANKRD27, ANKRD28, ANKRD29, ANKRD50, ANO10, ANP32B, ANTXR2, ANXA11, ANXA6, ANXA7, AP1M1, AP2A2, AP2B1, AP3M1, AP3M2, AP4B1, APBB1, APBB2, APLP2, APOBEC2, APP, APPL2, APRT, ARAP2, ARFGAP3, ARFRP1, ARHGAP1, ARHGAP12, ARHGAP31, ARHGAP35, ARHGAP40, ARHGAP42, ARHGDIB, ARHGDIG, ARHGEF10L, ARHGEF12, ARHGEF3, ARHGEF4, ARHGEF7, ARL5A, ARL6IP5, ARNT, ARPC5, ARPC5L, ARPP19, ARSB, ARSJ, AS3MT, ASAP1, ASB1, ASB5, ASNS, ASPH, ASPM, ASPSCR1, ASS1, ATAD5, ATF7IP, ATG13, ATG16L1, ATG4B, ATIC, ATOH8, ATOSA, ATP10A, ATP11A, ATP11C, ATP1A1, ATP2B2, ATP2B4, ATP5F1B, ATP5PF, ATP6AP1, ATP6V0C, ATP6V1A, ATPAF2, ATR, ATRN, ATRNL1, ATXN1, AURKAIP1, AVEN, B3GNT2, B3GNT5, B3GNT9, BACH1, BAG3, BAMBI, BANP, BARD1, BBLN, BCAN, BCAP29, BCAS2, BCAS3, BCAT1, BCCIP, BCL10, BCL2L1, BCLAF1, BCR, BDH1, BDH2, BDKRB1, BEND5, BICC1, BICD2, BID, BKGD, BLZF1, BMP2, BMPER, BNIP3L, BRAP, BRD1, BRD7, BRIP1, BRIX1, BSDC1, BSG, BST1, BTBD1, BTBD10, BTBD6, BTBD8, BTF3, BTF3L4, BTG1, BTG2, BUB1, BUD23, BUD31, BZW1, C11orf58, C12orf75, C15orf61, C1D, C1QBP, C1QTNF12, C1QTNF4, C1S, C1orf198, C1orf21, C2CD2, C4orf46, C5orf22, C9orf85, CA9, CAAP1, CACHD1, CACNG1, CACYBP, CADM1, CALCOCO2, CALD1, CALML4, CAMK2D, CAMK2G, CAMKK2, CAPN14, CAPZA2, CARD19, CARHSP1, CARS1, CASD1, CASP2, CASP7, CASQ2, CASTOR1, CAV2, CAVIN2, CBFB, CBR4, CBX5, CBY1, CCAR1, CCDC12, CCDC124, CCDC134, CCDC137, CCDC186, CCDC28A, CCDC47, CCDC59, CCDC80, CCL4, CCN1, CCN2, CCN5, CCNA2, CCNB2, CCND1, CCND2, CCNE1, CCNF, CCNG1, CCNG2, CCNL1, CCPG1, CCT2, CCT5, CCT6A, CCT8, CD59, CD81, CD82, CDC16, CDC23, CDC25A, CDC26, CDC40, CDC42BPA, CDC42BPB, CDC42SE2, CDC45, CDC7, CDC73, CDCA7L, CDH11, CDH13, CDH15, CDK1, CDK13, CDK14, CDK19, CDKL1, CDKN1A, CDKN1B, CDKN2A, CDON, CDR2, CDV3, CDYL2, CEBPB, CELF1, CENPF, CENPI, CENPK, CENPL, CENPP, CENPT, CENPW, CEP170, CEP43, CEP44, CEP55, CEP57, CEP97, CERCAM, CERS5, CERS6, CFDP1, CHAC1, CHAF1B, CHCHD3, CHCHD4, CHCHD5, CHLSN, CHM, CHMP1A, CHMP1B, CHMP2B, CHN2, CHORDC1, CHPT1, CHRM4, CHRNA1, CHRND, CHST10, CHST3, CHSY1, CHTOP, CHURC1, CIB1, CIRBP, CIRSR, CISH, CITED4, CKAP4, CKS2, CLDND1, CLIC2, CLIC4, CLINT1, CLK4, CLMP, CLN6, CLNS1A, CLPP, CLSTN3, CLTC, CLU, CLUH, CMKLR2, CMTM3, CMTM6, CNBP, CNIH1, CNN1, CNN3, CNP, CNTN4, COBLL1, COL1A2, COL3A1, COL4A1, COL4A2, COL5A2, COL6A1, COL6A2, COL8A1, COL8A2, COLEC10, COMMD1, COMMD2, COMMD5, COPB2, COPE, COPG2, COPS2, COPS3, COQ4, COTL1, COX11, COX15, COX16, COX17, COX4I1, COX5A, COX7A2, COX7A2L, CP, CPAMD8, CPD, CPM, CPNE1, CPNE8, CPOX, CPPED1, CPSF4, CPT1A, CPT2, CPTP, CRCP, CREB3L1, CREB3L2, CREG2, CRHR2, CRLF1, CRLF3, CRY1, CRYM, CS, CSE1L, CSGALNACT1, CSK, CSNK1A1, CSRNP1, CSRP1, CSRP2, CSTF1, CTBS, CTC1, CTDNEP1, CTH, CTNNA1, CTNNB1, CTPS1, CTSA, CTSB, CTSC, CTSH, CTSK, CTTN, CUL3, CUL4A, CWC27, CX3CL1, CXCL12, CXCL14, CYB5B, CYB5D2, CYB5R2, CYB5R3, CYCS, CYP20A1, CYP7B1, CYSTM1, CYTH3, CYYR1, CZIB, DACT1, DAG1, DAZAP1, DBN1, DBR1, DBT, DCAF10, DCAF12, DCAF13, DCK, DCLRE1A, DCN, DCP2, DCPS, DCTN1, DCTN2, DDR2, DDRGK1, DDX17, DDX18, DDX20, DDX24, DDX27, DDX47, DDX51, DDX54, DDX55, DECR2, DEDD, DEF6, DENND1A, DENND6B, DEPDC1B, DERL1, DESI1, DHDH, DHODH, DHRSX, DHTKD1, DHX37, DHX38, DIMT1, DIO2, DIP2B, DIS3, DIS3L, DKC1, DKK2, DKK3, DLGAP4, DLX5, DMAC2L, DMTN, DNA2, DNAAF10, DNAJA2, DNAJA4, DNAJB4, DNAJC1, DNAJC18, DNAJC24, DNAJC7, DNER, DNMT1, DNPEP, DNTTIP2, DOCK1, DOLPP1, DONSON, DPH2, DPP7, DPT, DPY30, DPYSL2, DPYSL3, DR1, DRG2, DSE, DSTN, DTL, DUS1L, DUSP10, DUSP6, DUSP8, DUT, DYNC1I1, DYNLL1, DYNLL2, DYNLT1, E2F7, EBF1, EBF2, EBF3, EBNA1BP2, ECD, ECHS1, ECI1, ECM2, EDA, EDEM1, EDEM3, EDF1, EDNRA, EED, EEF1A1, EEF1A2, EEF1B2, EEIG2, EEPD1, EFNB1, EFTUD2, EGFL7, EHD4, EHMT1, EI24, EIF2A, EIF2AK2, EIF2AK3, EIF2B1, EIF2B2, EIF2B3, EIF2D, EIF3B, EIF3D, EIF3I, EIF3J, EIF4E, EIF4E2, EIF4E3, EIF4EBP1, EIF4G2, EIF4H, EIF5A2, EIF5B, EIPR1, ELAVL1, ELFN1, ELMO2, ELMOD2, ELOVL5, ELP1, ELP2, ELP3, ELP6, EMC3, EME1, EML4, ENC1, ENO1, ENOPH1, ENOX2, ENTPD1, ENY2, EPC2, EPHA2, EPHB2, EPN2, EPRS1, EPS15, ERCC4, ERCC6L, ERGIC3, ERH, ERI1, ERLEC1, ERO1A, ERRFI1, ESCO2, ETFDH, ETV6, EVC, EXOC2, EXOC3, EXOSC1, EXOSC10, EXOSC2, EXOSC7, EXOSC8, EXOSC9, EXTL3, EYA2, EYA3, FAAP24, FAHD1, FAM110B, FAM114A1, FAM114A2, FAM168A, FAM177A1, FAM185A, FAM241A, FAM3C, FAM43A, FANCB, FANCC, FANCD2, FARSA, FARSB, FAS, FASN, FASTKD2, FBN1, FBXL14, FBXL22, FBXL5, FBXO25, FBXO28, FBXO32, FCF1, FECH, FGD3, FGD6, FGF9, FGFR1OP2, FGFR2, FGFR4, FGL1, FHIP2A, FHL1, FHL2, FHOD1, FITM2, FKBP10, FKBP11, FKBP5, FKBP6, FKBP9, FLI1, FLII, FLNB, FMN1, FMNL2, FOXJ2, FOXP1, FRMD3, FRRS1, FRZB, FSCN1, FST, FSTL1, FSTL3, FUBP1, FUNDC2, FUT8, FXN, FYCO1, FYN, FZD1, FZD6, FZD8, G3BP1, GABARAPL1, GABARAPL2, GADD45B, GALC, GALK2, GALM, GALNT17, GALNT2, GAR1, GARNL3, GAS6, GAS7, GATAD1, GBE1, GBF1, GDF6, GEM, GEMIN5, GEMIN6, GET4, GFM1, GFPT1, GFRA1, GGNBP2, GGPS1, GHITM, GID8, GINM1, GINS1, GJD2, GKAP1, GLB1, GLE1, GLG1, GLIPR2, GLO1, GLRX, GLRX5, GMNN, GMPR, GNAI1, GNAL, GNAZ, GNB4, GNG2, GNL3, GNPNAT1, GNPTAB, GNS, GOLGA4, GOLGB1, GORASP1, GORASP2, GOSR1, GPAM, GPCPD1, GPI, GPN2, GPN3, GPR107, GPR176, GPT2, GPX3, GSDME, GSN, GSTK1, GTF2A2, GTF2B, GTF2F2, GTF2H3, GTF2H5, GTPBP1, GTPBP10, GTPBP4, GTSE1, GXYLT2, HACD1, HACD2, HACD3, HACE1, HACL1, HADH, HADHB, HAGH, HAGHL, HAND2, HAPSTR1, HARBI1, HAS2, HAT1, HAUS1, HAUS6, HAUS8, HBP1, HCCS, HDAC3, HDAC7, HDAC8, HDHD2, HDLBP, HEATR1, HEATR3, HEATR5B, HEATR6, HEBP1, HECTD2, HECW2, HELLS, HEMK2, HERPUD1, HERPUD2, HEXB, HEXIM1, HGF, HGSNAT, HHATL, HHEX, HIC2, HK1, HK2, HMGA1, HMGB3, HMGN1, HNRNPD, HNRNPH1, HNRNPH3, HNRNPK, HNRNPR, HOMER3, HOOK3, HOXA10, HPCAL1, HPF1, HPGDS, HS6ST1, HSBP1L1, HSD17B12, HSD17B4, HSDL1, HSF2BP, HSP90AA1, HSP90AB1, HSPA12A, HSPA14, HSPA2, HSPA5, HSPA8, HSPA9, HSPB1, HSPB7, HSPB8, HSPD1, HSPH1, HTR1B, HTRA1, HYCC1, IARS1, IARS2, IBTK, ID2, ID4, IDH2, IDH3A, IFNAR1, IFRD1, IFT122, IFT25, IFT57, IFT74, IFT81, IGF2, IGF2BP1, IGF2BP2, IGF2BP3, IGFBP2, IGFBP4, IKBIP, IL11RA, IL13RA1, IL16, IL17RD, IL18, IL31RA, IL33R, ILF2, ILRUN, IMMP1L, IMMT, IMP4, IMPA2, IMPACT, ING1, ING2, INHBA, INTS11, INTS12, INTS7, IP6K2, IP6K3, IPMK, IQCE, IQGAP1, IRAG2, IREB2, IRF1, IRF2, IRF2BP2, IRF8, IRF9, IST1, ITFG1, ITGA1, ITGA3, ITGA4, ITGA6, ITGA8, ITGA9, ITGAV, ITGB1, ITGB5, ITM2A, ITM2B, ITPR3, ITPRIP, ITPRIPL2, ITSN1, JADE1, JADE3, JAK1, JAK2, JMJD6, JMJD8, JMY, JUP, KANK4, KAT14, KAT2B, KATNB1, KATNBL1, KATNIP, KBTBD2, KCNJ12, KCNK1, KCNK17, KCNMB1, KCTD20, KCTD6, KCTD9, KDELR2, KDM4C, KDM5B, KGD4, KIAA0319L, KIAA0408, KIAA0513, KIAA1143, KIAA2013, KIF15, KIF18A, KIF1B, KIF24, KIF26A, KIF2C, KIF3A, KIFAP3, KLF7, KLHL15, KLHL2, KLHL25, KLHL31, KNTC1, KPNA2, KPNA4, KPNA5, KPNA6, KTN1, L3MBTL2, LAMA1, LAMP1, LAMP2, LANCL2, LAP3, LARP4, LARP6, LDAF1, LDHB, LDLRAD4, LEPROTL1, LFNG, LGMN, LHFPL2, LHPP, LIF, LIN7C, LIN9, LINGO1, LIPG, LIPT1, LLGL2, LMCD1, LMNB1, LMO4, LMOD1, LMOD2, LMOD3, LONP1, LOX, LPCAT2, LPCAT3, LPL, LRP1, LRP12, LRPAP1, LRPPRC, LRR1, LRRC17, LRRC58, LRRC59, LRRC75B, LRRC8D, LRRK2, LRWD1, LSG1, LSM14A, LSM3, LSM4, LSM6, LSM8, LSP1, LSS, LTBP1, LTN1, LUC7L, LURAP1, LYAR, LYSMD3, LYVE1, LZIC, LZTS1, MACIR, MACO1, MACROH2A2, MAD2L1BP, MAFA, MAGI1, MAGT1, MAK16, MALT1, MAMDC2, MAN1B1, MANBA, MANF, MAP1LC3C, MAP2K4, MAP2K6, MAP4K4, MAP7D2, MAPK1, MAPK8, MARCKSL1, MAST2, MAT1A, MATCAP2, MAU2, MBNL1, MBNL2, MBOAT1, MBTPS1, MCCC1, MCM10, MCM2, MCM3AP, MCMBP, MCPH1, MCRIP1, MCTS1, MCUB, MCUR1, MDH1, MDH2, MDM2, ME3, MEAF6, MED13L, MED22, MED4, MED9, MEF2C, MELK, METAP1, METAP2, METTL13, METTL18, MEX3B, MFAP2, MFSD11, MGAT2, MGAT3, MGMT, MGRN1, MGST3, MICALL1, MICOS13, MICU1, MICU2, MINDY3, MIS12, MITF, MIX23, MKNK2, MKX, MLEC, MLLT11, MLXIP, MME, MMGT1, MMP13, MMP2, MMP23B, MMS22L, MNAT1, MOB2, MOCS3, MOXD1, MPHOSPH10, MPI, MPP1, MRC2, MRE11, MRM1, MRPL20, MRPL21, MRPL22, MRPL28, MRPL32, MRPL33, MRPL37, MRPL38, MRPL40, MRPL42, MRPL44, MRPL45, MRPL46, MRPL47, MRPL53, MRPL54, MRPL57, MRPS11, MRPS23, MRPS27, MRPS31, MRPS35, MRPS9, MSANTD3, MSH2, MSMO1, MSN, MT-CO3, MT-ND1, MT-ND2, MT-ND6, MTBP, MTFR2, MTG2, MTHFD1, MTHFD1L, MTHFR, MTIF2, MTMR14, MTMR2, MTO1, MTPAP, MTREX, MTRFR, MTURN, MUSK, MVB12A, MVP, MXD4, MXRA5, MYBBP1A, MYBL2, MYBPC3, MYCBP2, MYF5, MYG1, MYH10, MYH15, MYH9, MYL1, MYL4, MYLIP, MYLK4, MYO16, MYO1C, MYO1D, MYO1E, MYO6, MYOD1, MYOF, MYOZ1, NAA15, NAA20, NAA25, NAA40, NAALADL2, NADK, NADK2, NAF1, NANP, NAT10, NBN, NBR1, NCALD, NCAPG2, NCDN, NCF4, NCKAP1, NCLN, NCMAP, NCOA3, NCOA7, NCS1, NDC80, NDFIP1, NDP, NDRG3, NDUFA2, NDUFA8, NDUFB4, NDUFB6, NDUFS1, NDUFS2, NDUFS4, NEDD1, NEFL, NEK2, NEK4, NEK6, NEK7, NELFB, NEMP1, NFE2L2, NFIB, NFIL3, NFKB1, NFKB2, NFYA, NFYC, NHERF1, NHERF2, NHLRC2, NHP2, NIBAN1, NID2, NIF3L1, NIFK, NINJ1, NIP7, NKAPD1, NKRF, NLN, NMD3, NMRAL1, NMRK2, NOA1, NOB1, NOC2L, NOC3L, NOC4L, NOD1, NOL10, NOL11, NOL8, NOLC1, NOP16, NOP53, NOP56, NOPCHAP1, NOTCH2, NPC1, NPEPL1, NPHP1, NPM1, NPM3, NPNT, NPTN, NR1D2, NR2C2AP, NR2F2, NR2F6, NRBF2, NRN1, NRP1, NRSN1, NSA2, NSMAF, NSUN2, NT5C2, NT5C3A, NT5DC2, NTAN1, NTAQ1, NTN1, NUBP1, NUBP2, NUDCD1, NUDCD2, NUDT16L1, NUDT21, NUDT3, NUF2, NUFIP1, NUMA1, NUP107, NUP133, NUP155, NUP214, NUP37, NUP43, NUP54, NUP58, NUP85, OAF, OAT, OAZ1, OBI1, ODC1, ODR4, OGA, OGT, OLFM3, OLFML3, OPA1, OPHN1, ORC1, ORC5, ORC6, ORMDL2, OSBPL11, OSBPL5, OSBPL9, OSMR, OSTN, OTUD5, OTUD6B, OVCA2, OXSR1, P3H2, P3H4, P4HA1, P4HB, PABPC1, PACS2, PACSIN3, PAICS, PAK1IP1, PALM2AKAP2, PAM, PANK3, PAPSS1, PARD3B, PARP4, PARP9, PARVA, PASK, PAWR, PAXIP1, PBK, PBX1, PCDH18, PCDHGC5, PCMTD1, PCMTD2, PCNA, PCNX1, PCSK6, PDCD2, PDCD4, PDCD6IP, PDCD7, PDE10A, PDE7B, PDGFD, PDGFRB, PDGFRL, PDHB, PDHX, PDIA3, PDIA4, PDIA5, PDIA6, PDLIM1, PDLIM3, PDLIM4, PDLIM5, PDSS1, PDXDC1, PDXP, PDZRN3, PEBP1, PEF1, PELI2, PEMT, PES1, PFDN2, PFDN4, PFKFB4, PFKM, PFKP, PGAM1, PGAP2, PGP, PHAX, PHB1, PHETA2, PHF20, PHF21A, PHF6, PHGDH, PHIP, PHKB, PHLPP1, PHOSPHO2, PHPT1, PHRF1, PIAS4, PIGH, PIGK, PIGS, PIK3C3, PIK3CD, PIK3CG, PIM3, PIN1, PIN4, PIP5K1A, PKD2, PKM, PKP2, PKP4, PLA2G4A, PLA2G7, PLA2R1, PLAC9, PLAU, PLBD1, PLBD2, PLCD1, PLEKHB2, PLEKHM2, PLIN2, PLK2, PLOD1, PLOD2, PLPP5, PLXDC1, PMP22, PMPCA, PMS2, PMVK, PNO1, PNPLA7, PNRC1, PNRC2, POC1B, PODXL2, POGLUT1, POGLUT2, POLA1, POLDIP3, POLR1A, POLR1B, POLR1D, POLR1E, POLR1F, POLR2E, POLR2F, POLR2L, POLR3A, POLR3H, POLR3K, POMP, POP1, POP5, POPDC1, POPDC2, POSTN, PPA2, PPARG, PPAT, PPCS, PPDPF, PPFIA1, PPFIBP1, PPIF, PPIH, PPIL1, PPM1K, PPME1, PPP1R7, PPP2CA, PPP2R2B, PPP2R2D, PPP2R3B, PPP2R3C, PPP2R5C, PPTC7, PRADC1, PRDX4, PRDX6, PRELID1, PRELID3A, PRELP, PRICKLE2, PRKAA1, PRKAG2, PRKAR1A, PRKAR1B, PRKCA, PRKCD, PRKCI, PRKCQ, PRMT3, PRMT7, PRPF3, PRPF38A, PRPF4, PRPF8, PRPH, PRPSAP1, PRR5, PRSS23, PRSS35, PRUNE1, PRXL2A, PSAT1, PSD3, PSIP1, PSMD12, PSME3, PSPC1, PSPH, PTBP1, PTBP2, PTEN, PTGS2, PTK2, PTK7, PTMA, PTPMT1, PTPN11, PTPN21, PTPRA, PTPRC, PTPRG, PTPRJ, PTPRN2, PTPRS, PTRH2, PTTG1IP, PUM3, PUS1, PYGL, PYM1, QTRT2, RAB10, RAB11A, RAB11B, RAB21, RAB24, RAB2A, RAB33B, RAB3GAP1, RAB3GAP2, RAB43, RAB5B, RAB5C, RABEP1, RABGGTB, RABL6, RACGAP1, RAD17, RAD18, RAD21, RAD23A, RAD23B, RAD52, RAE1, RAI14, RALB, RAMAC, RANBP3, RANGAP1, RAP1A, RAP1GDS1, RAPGEF4, RASA2, RASL11B, RASSF1, RASSF3, RAVER2, RB1, RBBP8, RBFA, RBFOX2, RBKS, RBM12, RBM19, RBM24, RBM39, RBM8A, RBP5, RBPJ, RBPMS, RBSN, RCC1, RCL1, RCN2, RDH14, RECK, REEP1, REEP3, REL, RELL1, RERG, REV3L, REXO5, RFC1, RFC2, RFC3, RFTN2, RGL1, RGMA, RGS9BP, RHOC, RHOF, RHOJ, RHOQ, RIC1, RIC3, RIDA, RIF1, RIMKLB, RIN3, RIOK2, RIOK3, RIOX1, RLIM, RMC1, RMI1, RNF103, RNF11, RNF138, RNF168, RNF19A, RNF24, RNF25, RNPC3, RNPEP, RNPS1, ROCK2, ROMO1, RP2, RP9, RPA1, RPIA, RPL13, RPL21, RPL23, RPL23A, RPL24, RPL27A, RPL28, RPL3, RPL30, RPL36, RPL38, RPL4, RPL6, RPL7, RPL9, RPLP0, RPLP2, RPN1, RPP25L, RPRD1B, RPS15, RPS15A, RPS19BP1, RPS20, RPS24, RPS27L, RPS6, RPS7, RPSA, RPUSD2, RRAS2, RRBP1, RRM1, RRN3, RRP12, RRP15, RRP36, RRP7A, RSF1, RSL1D1, RSL24D1, RSRC2, RSU1, RUFY3, RUNX1T1, RUVBL1, RWDD1, RWDD4, RYK, S100A10, S100A11, S100A6, S1PR1, SACK1B, SACM1L, SACS, SAMD11, SASH1, SATB2, SBNO1, SCARB1, SCARB2, SCD, SCD5, SCFD1, SCLY, SCP2, SCYL3, SDAD1, SDC1, SDC2, SDC4, SDCBP, SDE2, SDHAF3, SDHB, SEC11A, SEC11C, SEC14L1, SEC22A, SEC23A, SEC24C, SEC24D, SEC61A2, SEC62, SECISBP2L, SEL1L, SEL1L3, SELENOK, SELENON, SELENOW, SEMA3A, SEMA3C, SEMA3D, SENP6, SERBP1, SERINC1, SERINC5, SERPINB2, SERPINH1, SESN1, SESTD1, SETD6, SETDB2, SETX, SF3B3, SF3B5, SFPQ, SFRP4, SFT2D1, SFXN1, SFXN4, SGCD, SGCG, SGMS1, SGSH, SGTB, SH3BGR, SH3BGRL3, SH3BP4, SH3D19, SH3GL1, SH3GL3, SH3GLB2, SH3PXD2B, SHCBP1, SHISA2, SHISA4, SHMT1, SHQ1, SIGMAR1, SIKE1, SIN3B, SIRT5, SIRT6, SIVA1, SIX2, SKAP2, SKP2, SLBP, SLC10A4, SLC10A7, SLC19A1, SLC1A4, SLC25A11, SLC25A17, SLC25A21, SLC25A3, SLC25A32, SLC25A33, SLC25A4, SLC25A5, SLC25A6, SLC26A5, SLC29A1, SLC2A1, SLC35A4, SLC38A1, SLC38A2, SLC39A8, SLC41A1, SLC44A1, SLC48A1, SLC5A6, SLC66A3, SLC68A1, SLC6A9, SLC7A1, SLC7A11, SLC7A5, SLC7A6, SLC8A1, SLCO3A1, SLCO4A1, SLF2, SLIRP, SLIT3, SLK, SLX9, SMAD3, SMAD6, SMAP2, SMARCA5, SMARCC1, SMARCD2, SMC4, SMC5, SMCO4, SMDT1, SMG6, SMIM14, SMNDC1, SMO, SMOC1, SMOX, SMPD1, SMS, SMTNL2, SMYD2, SMYD5, SNAP23, SNAPC1, SNAPIN, SNCAIP, SNN, SNRNP35, SNRPA1, SNRPB, SNRPB2, SNRPD2, SNRPD3, SNRPF, SNRPG, SNU13, SNUPN, SNX13, SNX2, SNX3, SNX4, SNX7, SNX8, SNX9, SOCS5, SOD3, SORT1, SPARC, SPATA2, SPC25, SPDL1, SPECC1, SPG11, SPG7, SPHK1, SPINT1, SPON1, SPON2, SPOUT1, SPRED1, SPRY2, SPSB3, SPTLC2, SPTSSA, SREBF2, SREK1IP1, SRFBP1, SRGAP3, SRI, SRP14, SRP54, SRP68, SRP9, SRPRB, SRRD, SRSF10, SRSF5, SS18, SS18L2, SSR2, SSR3, SSRP1, ST13, ST14, ST3GAL2, ST6GAL2, ST6GALNAC3, ST7, STAG1, STAG2, STAMBPL1, STARD3, STARD4, STAT1, STAT3, STAT5B, STAU2, STEEP1, STK39, STK4, STMP1, STN1, STOML1, STX12, SUCLG2, SUCO, SUFU, SUGP2, SULF1, SULF2, SULT1E1, SUMF1, SUN1, SURF2, SUSD6, SUV39H1, SUV39H2, SUZ12, SVIL, SVIP, SYDE2, SYF2, SYNGR2, SYNPO2L, SYNRG, SYPL2, SYT11, TAB2, TAGLN, TALDO1, TARDBP, TARS1, TARS3, TAX1BP1, TAX1BP3, TBC1D15, TBC1D19, TBC1D20, TBC1D23, TBC1D2B, TBC1D5, TBC1D8B, TBC1D9, TBCCD1, TBCK, TBL1XR1, TBL3, TBPL1, TCEA1, TCEANC2, TCF12, TCF3, TCP1, TCP11L1, TCP11L2, TDP1, TDRD3, TEF, TELO2, TENT4A, TENT5A, TERF1, TERF2IP, TES, TFAM, TFDP1, TGFB1, TGFB3, TGFBI, TGFBR2, TGFBR3, TGIF1, TGM4, THAP4, THAP7, THBS1, THBS2, THBS4, THNSL2, THOC5, THOP1, THUMPD2, THY1, TICRR, TIGAR, TIMM10, TIMM17A, TIMM22, TIMM44, TIMM8A, TIMP2, TIMP3, TINAGL1, TIPARP, TIPIN, TK1, TKT, TLCD1, TLCD3A, TLNRD1, TM2D1, TM2D3, TM4SF18, TM9SF2, TMA16, TMEM106B, TMEM11, TMEM123, TMEM132C, TMEM144, TMEM150C, TMEM167A, TMEM167B, TMEM177, TMEM182, TMEM200A, TMEM204, TMEM209, TMEM222, TMEM242, TMEM245, TMEM26, TMEM263, TMEM35B, TMEM59, TMEM64, TMEM9B, TMF1, TMLHE, TMOD3, TMTC1, TMTC4, TNFAIP2, TNFAIP3, TNFAIP6, TNFRSF11B, TNFRSF21, TNFSF10, TNFSF15, TNIK, TNKS2, TNNC1, TNNT1, TNNT3, TNPO2, TNRC6A, TNS3, TOMM20, TOMM22, TOP1MT, TOP2A, TP53INP1, TPCN1, TPM1, TPM2, TPM3, TPR, TPRKB, TPST1, TRA2A, TRA2B, TRABD, TRAF7, TRAIP, TRAM2, TRAPPC11, TRIAP1, TRIB2, TRIM25, TRIM37, TRIM55, TRIO, TRIP12, TRMT13, TRMT1L, TRMT6, TRMT61A, TRMU, TRPC4, TRPS1, TSC22D1, TSLIG2, TSPAN2, TSPAN6, TSPO, TTC14, TTC28, TTC32, TTC38, TTC9, TTLL12, TTLL5, TTYH3, TUB, TUBA1C, TUBGCP3, TUFT1, TWF2, TWSG1, TXNDC12, TXNDC5, TXNL1, TXNRD1, TXNRD3, TYRO3, TYW3, U2AF1, UBA6, UBAC1, UBAC2, UBALD1, UBALD2, UBE2C, UBE2D3, UBE2E1, UBE2G1, UBE2H, UBE2I, UBE2J1, UBE2N, UBE2T, UBE4B, UBR5, UBTD2, UCHL3, UCHL5, UCK2, UEVLD, UFL1, UGDH, UMPS, UPRT, UQCC1, UQCC6, UQCR10, UQCRB, UQCRC1, UQCRC2, UQCRFS1, URB1, URI1, USP1, USP10, USP14, USP3, USP46, USP47, USP5, USP8, UST, UTP11, UTP15, UTP18, UTP20, UTP4, UTP6, UXS1, VAMP7, VASH2, VAT1L, VCAN, VEZT, VIM, VIPAS39, VLDLR, VMA21, VOPP1, VPS11, VPS13C, VPS25, VPS26B, VPS29, VPS35L, VPS41, VRK1, VSTM4, VTI1A, WAC, WAPL, WARS1, WBP1L, WDCP, WDFY1, WDHD1, WDR12, WDR3, WDR36, WDR4, WDR43, WDR47, WDR48, WDR55, WDR76, WDR77, WDR86, WDTC1, WFS1, WIPI1, WIPI2, WLS, WNT5A, WNT5B, WNT9A, WRAP73, WRNIP1, WSB1, WSB2, WWC2, WWP1, WWTR1, XPNPEP3, XPO4, XPOT, XPR1, XRCC5, XYLT1, YAF2, YBX1, YBX3, YEATS4, YIPF1, YOD1, YPEL1, YPEL5, YRDC, YWHAQ, YWHAZ, ZBTB11, ZBTB20, ZBTB33, ZBTB37, ZBTB6, ZC3H3, ZCCHC10, ZCCHC2, ZCCHC24, ZDHHC15, ZDHHC3, ZDHHC6, ZDHHC9, ZEB1, ZER1, ZFAND2A, ZFAND6, ZFYVE1, ZFYVE19, ZMYND19, ZNF106, ZNF276, ZNF365, ZNF385B, ZNF385D, ZNF462, ZNF512, ZNF518B, ZNF521, ZNF622, ZNF652, ZNFX1, ZNHIT3, ZNRF1, ZRANB2, ZW10, ZZZ3
Column: mmc2.xlsx-Sheet1-Unnamed_2
Caption: expressed lncRNAs (DE-lncRNAs) were identified during myoblast proliferation and differentiation (Figures 1B and 1C; **Tables S1**)  Table S1. Differential expression analysis of genes during myoblast proliferation and differentiation

Paper: PMC7807096
